Gene lists read by software from the paper's tables and supplementary files (Rummagene). Names were converted to human gene symbols, whatever the organism studied; row order is not kept.

Genes (2290): AACS AARS2 ABCA3 ABCC1 ABCC10 ABCD1 ABCF1 ABCF2 ABHD2 ABI2 ABL1 ABL2 ABLIM3 ACACA ACAD8 ACIN1 ACOX1 ACOX3 ACSL1 ACTR3B ACVR1 ACVR1B ADAM19 ADAMTS10 ADAR ADAT1 ADCY1 ADCY6 ADCYAP1R1 ADD1 ADD2 ADGRB2 ADGRB3 ADGRL1 ADGRL2 ADGRL3 ADNP ADO ADRA2A AEBP2 AFAP1 AFDN AFF2 AFF3 AFF4 AFTPH AGAP1 AGAP3 AGO2 AGO4 AGPAT1 AGPAT4 AGRN AGTPBP1 AHDC1 AHNAK2 AHR AKAP1 AKAP12 AKAP13 AKAP17A AKAP8 AKAP8L AKAP9 ALKBH5 ALKBH8 ALS2 AMBRA1 AMER1 AMER2 AMER3 AMIGO3 AMMECR1L AMOTL1 ANAPC1 ANK2 ANK3 ANKDD1A ANKFY1 ANKIB1 ANKRD11 ANKRD12 ANKRD13B ANKRD13C ANKRD17 ANKRD27 ANKRD28 ANKRD44 ANKRD52 ANKS1A ANKS3 ANO4 ANO8 AP1B1 AP1G1 AP1M1 AP2A1 AP2A2 AP2B1 AP3B2 AP3D1 AP4B1 AP5Z1 APBA1 APBA2 APC APC2 AREL1 ARFGAP1 ARFGEF1 ARHGAP1 ARHGAP17 ARHGAP20 ARHGAP21 ARHGAP23 ARHGAP33 ARHGAP35 ARHGAP39 ARHGEF11 ARHGEF12 ARHGEF18 ARHGEF2 ARHGEF7 ARID1A ARID1B ARIH1 ARIH2 ARK2C ARL10 ARL4C ARL8A ARMH4 ARPP21 ARRB1 ARRDC1 ARSB ASAP1 ASAP2 ASB6 ASH1L ASIC1 ASPHD2 ASTN1 ASTN2 ASXL1 ASXL3 ATAT1 ATCAY ATF6B ATG14 ATG16L1 ATG2A ATG2B ATMIN ATN1 ATOSB ATP13A1 ATP13A3 ATP8A1 ATP8A2 ATP8B2 ATP9A ATRN ATRX ATXN2 ATXN2L ATXN7 ATXN7L1 ATXN7L2 ATXN7L3 AUTS2 AVL9 AXIN1 AXIN2 B3GALT1 B3GAT1 B4GALNT1 B4GALNT4 B4GALT5 BACH2 BAHCC1 BAHD1 BASP1 BAZ2A BBS1 BCL11A BCL11B BCL2 BCL2L1 BCL7A BCL9 BCL9L BCOR BCORL1 BCR BDP1 BEND3 BHLHA15 BICD2 BICDL1 BICRA BICRAL BIRC6 BLCAP BLOC1S3 BLTP1 BLTP2 BMERB1 BMPR2 BOD1L1 BPTF BRAF BRCC3 BRD1 BRD10 BRD2 BRD3 BRD4 BRF1 BRPF1 BRPF3 BRSK2 BSDC1 BTBD9 BTN2A1 BTRC C12orf43 C17orf107 C19orf44 C1orf216 C22orf23 C2CD3 C2CD5 C3orf62 C3orf70 C6orf89 C8orf34 CABIN1 CABLES2 CABYR CACNA1B CACNA1C CACNA1E CACNA1H CACNA2D1 CACNB3 CACNG7 CACNG8 CACTIN CADM3 CADM4 CALCOCO1 CALN1 CAMK1D CAMKV CAMSAP1 CAMSAP2 CAMSAP3 CAND2 CAPN5 CARD10 CARM1 CARMIL3 CASP2 CASTOR2 CBFA2T2 CBFA2T3 CBL CBLL1 CBX4 CC2D1A CCAR2 CCBE1 CCDC120 CCDC137 CCDC142 CCDC149 CCDC157 CCDC184 CCDC186 CCDC43 CCDC57 CCDC6 CCDC88A CCDC88C CCDC93 CCDC97 CCN3 CCSAP CCSER2 CD200 CDC42BPA CDC42BPB CDH11 CDH3 CDH4 CDH6 CDHR3 CDK11A CDK12 CDK13 CDK19 CDK5R1 CDK9 CDKL2 CDKL5 CDR2 CDRT4 CELF1 CELF2 CELF3 CELF5 CELF6 CELSR2 CELSR3 CEMIP2 CEP104 CEP164 CEP170 CEP250 CEP350 CEP68 CES2 CFAP184 CHAMP1 CHD2 CHD3 CHD6 CHD8 CHERP CHFR CHL1 CHMP7 CHRNA4 CHRNB2 CHRNE CHST11 CHST15 CIC CIDEA CILK1 CIPC CIZ1 CKAP5 CLASP1 CLASRP CLCN4 CLCN6 CLCN7 CLDN12 CLDN15 CLEC16A CLIP1 CLIP2 CLIP3 CLMP CLPB CLSTN2 CLUH CLVS1 CLVS2 CMIP CMTM1 CMTR1 CNIH3 CNNM2 CNNM4 CNOT12 CNOT3 CNOT4 CNR1 CNTN1 CNTN3 CNTNAP2 CNTNAP5 COA7 COG7 COG8 COLGALT1 COPA COPG1 CORO2B CORO7-PAM16 COX10 CPEB4 CPLANE1 CPSF7 CRACD CRAMP1 CREBBP CRIM1 CRTC1 CRTC3 CS CSGALNACT1 CSK CSNK1D CSNK1E CSNK2A2 CSPP1 CSRNP2 CSRNP3 CTBP1 CTC1 CTDP1 CTIF CTNNA2 CTNND2 CTTN CTTNBP2 CUL7 CUL9 CUX2 CXADR CXXC4 CYB5D1 CYP2E1 CYRIA CYTH1 CYTH3 DAAM1 DAB1 DAB2IP DACT1 DAGLB DAPK1 DCAF12L2 DCAF4 DCAF5 DCC DCHS1 DCLK1 DCLK3 DCP1A DCUN1D3 DCX DDHD1 DDI2 DDX17 DDX27 DDX42 DDX51 DDX55 DENND1A DENND4A DENND5B DENND6B DEPDC5 DFFA DFFB DGCR2 DGCR8 DGKD DGKI DHX16 DHX30 DHX33 DHX34 DHX37 DHX38 DIAPH1 DICER1 DIDO1 DIP2A DIP2B DIP2C DIRAS1 DIS3L2 DISP2 DISP3 DIXDC1 DLG3 DLG5 DLGAP1 DLGAP4 DLK2 DMPK DMTF1 DMXL1 DMXL2 DNAAF9 DNAJB5 DNAJC11 DNAJC13 DNAJC14 DNAJC16 DNAJC5 DNASE1 DNM3 DNMT1 DOC2B DOCK3 DOCK4 DOCK9 DOK4 DOK6 DOP1A DOP1B DOT1L DPF1 DPH1 DPP9 DPYSL2 DPYSL3 DPYSL5 DRAXIN DRC4 DROSHA DSCAM DSCAML1 DSEL DSTYK DTX1 DTX3 DTX4 DUSP18 DUSP4 DUSP8 DUSP9 DVL3 DYNC1H1 DYNC1I1 DYNC2I1 DYRK1A DYRK1B DYRK2 EAF1 EARS2 EDC4 EDEM1 EDEM3 EFNA3 EFNA5 EFNB3 EFR3B EGLN1 EHBP1 EHMT1 EHMT2 EIF2AK4 EIF2B5 EIF4ENIF1 EIF4G1 EIF4G3 ELAPOR1 ELAVL3 ELFN2 ELK4 ELL ELMO2 ELMOD1 ELOVL6 ELP1 EMC1 EML1 EMSY ENC1 ENGASE ENOX1 ENTPD4 EP300 EP400 EPG5 EPHA5 EPHB1 EPM2AIP1 EPN2 EPS15L1 ERBB4 ERC1 ERC2 ERCC3 ERCC6 ERCC6L2 ERGIC1 ERICH1 ERRFI1 ERV3-1 ETV3 ETV6 EVI5L EVL EXOC6B EXOC7 EXOC8 EXOSC6 EXTL3 F11R FAM110B FAM117B FAM120B FAM124A FAM131B FAM135B FAM13A FAM13B FAM161B FAM168A FAM168B FAM171A1 FAM171A2 FAM184A FAM184B FAM193A FAM193B FAM20B FAM20C FAM217B FAM222B FAM234B FAM78B FAM81A FAM8A1 FASN FAT3 FAT4 FAXC FBLIM1 FBN3 FBRS FBRSL1 FBXL14 FBXL18 FBXL19 FBXL2 FBXL20 FBXO11 FBXO31 FBXO42 FBXO45 FBXO46 FBXW11 FBXW2 FCHO1 FEM1A FEZF2 FGD1 FGD4 FGF18 FHDC1 FHIP1B FHIP2A FHIP2B FHOD3 FITM2 FIZ1 FKBP15 FKRP FLII FLRT1 FLRT2 FLYWCH1 FMN2 FMNL2 FN1 FNBP4 FNDC8 FNIP2 FOSL2 FOXG1 FOXJ2 FOXJ3 FOXK1 FOXK2 FOXO3 FOXO6 FOXP1 FOXRED2 FRMD3 FRMD4A FRMD4B FRMD8 FRMPD3 FRS3 FRY FTO FURIN FUT9 FXR2 FXYD6 FZD4 FZR1 G6PD GAA GAB2 GABRA3 GABRB3 GABRG3 GAK GAL3ST4 GALNT10 GALNT8 GAPVD1 GAREM1 GARNL3 GARRE1 GATAD2A GATAD2B GBF1 GCC1 GCN1 GDF11 GDI1 GDPD1 GDPD5 GFOD1 GGA1 GGA3 GID8 GIGYF1 GIGYF2 GIT1 GIT2 GJC1 GLB1L2 GLG1 GLYR1 GMEB1 GMEB2 GMIP GNA11 GNAL GNAO1 GNAQ GNAZ GNB1 GNB4 GNE GNL1 GNL3L GNPTAB GOLGA1 GOLGA2 GOLGA3 GOLGA4 GOLGA7B GOLGB1 GON4L GOPC GPAT4 GPATCH1 GPATCH2L GPATCH8 GPD1L GPHN GPN2 GPR107 GPR12 GPR153 GPR161 GPR173 GPR27 GPR63 GPRASP3 GPRIN1 GPRIN2 GPRIN3 GPSM1 GRAMD1A GRAMD4 GRB10 GREM2 GRIA1 GRIA2 GRIA3 GRIK2 GRIK3 GRIK5 GRIN2B GRIP1 GRIP2 GRIPAP1 GRK3 GRK4 GRK5 GRM2 GRM3 GRM5 GSDME GSE1 GSK3A GSK3B GTF2A1 GTF2F1 GTF2IRD1 GTF3C1 GTF3C2 GTPBP1 GTPBP2 GTPBP3 GUCY1A1 GUCY1A2 GVQW3 GZF1 H6PD HAPSTR1 HAS3 HBEGF HCFC1 HCN3 HCN4 HDAC4 HDAC5 HEATR5B HECA HECTD1 HECTD3 HECTD4 HECW1 HECW2 HELZ HERC1 HERC2 HERC3 HGS HGSNAT HIC2 HIP1 HIP1R HIPK1 HIPK3 HIRA HIVEP1 HIVEP2 HIVEP3 HK1 HLCS HMGXB3 HNRNPUL2 HOOK2 HOOK3 HPS4 HS3ST4 HS3ST5 HS6ST1 HTR1A HTT HUWE1 IBA57 ICA1L ICE1 ID2 IFT140 IFT172 IFT54 IGF1R IGF2 IGF2R IGFBP5 IGHMBP2 IGLON5 IGSF3 IKZF4 IL17RD IL27RA IMPDH1 INA INHBA INO80 INPP4A INPP5E INPP5F INSR INTS1 INTS3 IP6K1 IQCE IRF2BP2 IRF2BPL IRGQ IRS1 IRS2 ISLR2 ITGA3 ITPKC ITSN1 JAG2 JAKMIP2 JARID2 JAZF1 JHY JMJD1C JMY JOSD1 JPH1 JPH4 JRK JUP KANSL1 KANSL3 KAT14 KAT6A KAT6B KATNIP KAZN KBTBD11 KCNA3 KCNB2 KCNG1 KCNH2 KCNH8 KCNJ6 KCNK2 KCNK9 KCNN2 KCNQ2 KCNQ3 KCTD10 KCTD12 KCTD21 KCTD7 KDM1B KDM2A KDM2B KDM4A KDM4B KDM5C KDM6A KDM6B KHDC4 KHSRP KIAA0232 KIAA0319 KIAA0408 KIAA0753 KIAA0930 KIAA1549 KIAA1549L KIDINS220 KIF1B KIF21A KIF21B KIF26A KIF26B KIF3B KIF3C KIF5C KIF7 KIFC3 KIRREL1 KIT KLC1 KLF10 KLF11 KLF13 KLF3 KLF7 KLF8 KLHDC10 KLHL1 KLHL11 KLHL14 KLHL17 KLHL18 KLHL26 KLHL27 KLHL29 KLHL32 KLHL36 KLHL42 KMT2A KMT2C KMT2D KMT2E KPNA6 KRABD2 KRABD3 KREMEN1 KSR1 L1CAM L2HGDH L3MBTL2 L3MBTL3 LAMB1 LARGE1 LARP1 LARP4B LASP1 LATS1 LCLAT1 LDB1 LDB2 LENG8 LETM1 LETMD1 LGALS8 LHFPL4 LIMCH1 LINGO1 LINGO2 LMO3 LMO7 LMTK2 LMTK3 LONP1 LONP2 LONRF2 LPGAT1 LPIN2 LPL LRCH1 LRCH4 LRFN1 LRFN2 LRFN3 LRIG2 LRP1 LRP1B LRP8 LRRC20 LRRC3 LRRC37B LRRC4 LRRC47 LRRC4B LRRC55 LRRC57 LRRC7 LRRC75A LRRC8A LRRFIP1 LRRN2 LRRTM2 LRRTM4 LRSAM1 LSAMP LSG1 LSM11 LSM14B LSS LYSMD4 LZTR1 LZTS1 MACF1 MACROD2 MAF MAFB MAGI2 MAGI3 MAML1 MAML3 MAMLD1 MANEAL MAP1B MAP1S MAP2 MAP2K7 MAP3K13 MAP3K3 MAP3K4 MAP3K9 MAP4K4 MAP7D1 MAPK7 MAPKBP1 MAPRE2 MAPT MARCHF1 MARCHF4 MARCHF6 MARK1 MARK2 MARK4 MARS2 MAST1 MAST2 MATCAP1 MAU2 MAVS MBD1 MBD5 MBTPS1 MCF2L MCM3AP MCOLN1 MCTP1 MDGA1 MDGA2 MDM4 MDN1 MECP2 MED1 MED12 MED13 MED13L MED15 MED24 MED26 MEF2C MEGF8 MEGF9 MEN1 MFHAS1 MFN2 MGA MGAT3 MGAT5 MGRN1 MIA3 MICAL3 MICALL1 MIDEAS MIDN MIEF1 MIER2 MLLT1 MLXIP MMP16 MMP24 MMS19 MN1 MNT MOB3A MOGS MON1B MON2 MORC2 MORN3 MPHOSPH8 MPP2 MPPED1 MPRIP MRI1 MRTFA MSL1 MSMP MTCL2 MTCL3 MTF1 MTG2 MTHFD1L MTHFR MTMR12 MTMR3 MTMR4 MTMR9 MTOR MTPAP MTSS1 MTUS2 MVB12B MXD1 MYBBP1A MYCBP2 MYH10 MYLIP MYO16 MYO18A MYO1C MYO5A MYO5B MYO9A MYO9B MYSM1 MYT1L N4BP1 NAA25 NAA30 NAA60 NACAD NAIF1 NALF1 NALF2 NATD1 NAV1 NAV2 NAV3 NAXD NBEA NBPF1 NCAM1 NCAN NCK2 NCKAP5 NCKAP5L NCLN NCOA1 NCOA2 NCOA3 NCOA6 NCOR1 NCOR2 NDOR1 NDRG1 NDST1 NDST2 NEDD4L NEDD9 NELL2 NEO1 NEU3 NEURL1B NEURL4 NEUROD2 NEXMIF NF1 NF2 NFASC NFAT5 NFATC2IP NFIA NFIB NFIX NFRKB NFX1 NHSL1 NHSL3 NIN NINL NIPBL NISCH NKAIN1 NKAIN2 NKD2 NKTR NLGN1 NLGN2 NLGN3 NLGN4X NLRP2 NMNAT2 NNT NOCT NOL4 NOL4L NOL6 NOL9 NOLC1 NOM1 NOP14 NOP2 NOP9 NOVA1 NOVA2 NPEPPS NPHP4 NPR2 NPRL3 NR2C2 NR4A2 NR4A3 NRCAM NRDE2 NRG3 NRXN1 NRXN2 NSD1 NSD3 NSG2 NSMAF NSUN2 NTM NTN4 NTRK3 NTSR1 NUAK1 NUDCD3 NUDT19 NUDT3 NUMA1 NUMB NUMBL NUP214 NWD2 NXF1 NXPH3 NYAP1 NYAP2 OBSCN OGA OGFR OGT OPCML OPRL1 ORMDL3 OSBP OSBPL10 OSBPL2 OSBPL5 OSBPL6 OSBPL7 OTUD1 OTUD3 OTUD4 P2RY11 PACS1 PACS2 PAFAH1B1 PAK3 PAK5 PALM PALS2 PANK4 PARP6 PATL1 PBX1 PCDH1 PCDH10 PCDH11X PCDH17 PCDH19 PCDHA1 PCDHA13 PCDHA2 PCDHA3 PCDHA4 PCDHA5 PCDHA6 PCDHB10 PCDHB12 PCDHB14 PCDHB16 PCDHB2 PCDHB3 PCDHB4 PCDHB6 PCDHB7 PCDHGA2 PCDHGC4 PCDHGC5 PCF11 PCGF3 PCLO PCNT PCNX1 PCNX3 PCSK7 PCYOX1 PCYT1B PDCD11 PDE12 PDE4D PDE4DIP PDP2 PDPK1 PDPR PDXDC1 PDZD2 PDZD4 PDZD8 PEG10 PELP1 PER1 PER2 PEX26 PEX5 PFAS PFKM PGM2L1 PGPEP1 PGS1 PHACTR1 PHACTR3 PHACTR4 PHAX PHC1 PHC3 PHF12 PHF13 PHF2 PHF20 PHF21A PHKA2 PHLDB1 PHLPP2 PHRF1 PI4KB PIANP PIAS4 PICK1 PID1 PIGG PIK3C2B PIK3CD PIK3R2 PIKFYVE PIP4K2B PITRM1 PKNOX2 PLCG1 PLCL1 PLCL2 PLCXD1 PLCXD2 PLD6 PLEKHA5 PLEKHG2 PLEKHM1 PLEKHM3 PLK2 PLPP6 PLPPR2 PLPPR4 PLPPR5 PLXNA1 PLXNA2 PLXNA3 PLXNA4 PLXND1 PML PMS2 PNMA1 PNPLA3 PODXL POFUT4 POGK POGZ POLG POLH POLR1A POLR2A POLR3A POLR3E POM121 POM121C POMK POMT1 POU3F1 POU6F1 PPAN PPAN-P2RY11 PPFIA1 PPFIA2 PPIL2 PPM1E PPM1F PPM1L PPP1R10 PPP1R12A PPP1R12B PPP1R13B PPP1R26 PPP1R9A PPP1R9B PPP2R5D PPP6R2 PPRC1 PRDM10 PRDM2 PRDM4 PRDM8 PRELID3A PREP PRICKLE2 PRKAA2 PRKAR2B PRKCE PROKR2 PROSER1 PRPF40B PRPF8 PRPH2 PRR12 PRR14L PRR16 PRR3 PRR36 PRRC2A PRRC2C PRRG3 PRRT2 PRRT4 PRX PSD3 PTCH2 PTGFRN PTGIS PTPN1 PTPN23 PTPRD PTPRF PTPRK PTPRO PTPRS PTPRT PTPRU PUM1 PUM2 PVR PWWP3A PXMP4 PYGB PYGO2 QRICH1 QSOX1 R3HDM1 R3HDM2 RAB11B RAB11FIP3 RAB2B RAB35 RAB39B RAB3D RAB40C RAB9B RABEP1 RABGAP1 RABGAP1L RABGEF1 RABL2A RABL2B RAD54L2 RAD9A RAI1 RAI2 RALGAPA1 RALGAPA2 RALGAPB RALGDS RALGPS1 RANBP10 RANBP2 RANBP3 RANBP9 RAP2A RAP2B RAPGEF1 RAPGEF2 RAPH1 RASA1 RASA3 RASAL2 RASGEF1C RASL11B RASSF2 RBBP6 RBFOX1 RBFOX2 RBM15B RBM19 RBM24 RBM28 RBM33 RBM5 RBM6 RBSN RC3H1 RC3H2 RCAN1 REEP1 RELCH RERE RETREG3 REV1 REV3L RFPL1 RFX1 RFX7 RGMA RGMB RGP1 RGS12 RGS6 RIC1 RIMKLB RIMS4 RIPOR1 RIPOR2 RNASEH1 RNF10 RNF111 RNF112 RNF123 RNF144A RNF150 RNF152 RNF168 RNF19A RNF19B RNF214 RNF216 RNF24 RNF38 RNF4 RNF40 RNF44 RNFT2 ROBO1 ROBO2 RORB RPAP1 RPL7L1 RPRD2 RPRM RPS6KA2 RPS6KL1 RPTOR RRP12 RRP1B RSAD1 RTF1 RTL10 RTL5 RTL6 RTN1 RTN4 RTN4RL1 RUBCN RUNDC1 RUNX1T1 RUSC1 RUSC2 RYBP SACS SAFB SAFB2 SAMD10 SAMD14 SAMD8 SANBR SAP130 SARM1 SART3 SATB1 SATB2 SBF1 SBF2 SBK1 SBNO1 SBNO2 SCAF1 SCAF4 SCAI SCAP SCAPER SCD5 SCMH1 SCN3A SCN3B SCRT2 SCUBE1 SDAD1 SDC3 SDK1 SEC14L1 SEC16A SEC24B SEC24C SEC24D SEC31A SEL1L SEL1L3 SELENOI SEMA3E SEMA3F SEMA4B SEMA4C SEMA4F SEMA4G SEMA6A SEMA6C SEMA6D SEMA7A SENP5 SEPTIN3 SERINC5 SERTAD2 SESN2 SETBP1 SETD1A SETD1B SETD2 SETD5 SETD6 SETD7 SETX SEZ6 SEZ6L SF1 SF3A1 SFSWAP SFT2D2 SFXN3 SH2B1 SH2B3 SH2D3C SH3BP2 SH3BP5 SH3BP5L SH3KBP1 SH3PXD2A SH3PXD2B SH3RF3 SHANK2 SHISA6 SHISA7 SHISA9 SHISAL1 SHROOM2 SHTN1 SIAH3 SIK1 SIK2 SIMC1 SIN3B SIPA1L2 SIPA1L3 SIRAL2 SKI SKIC2 SLA SLC11A2 SLC12A6 SLC16A2 SLC1A1 SLC22A23 SLC23A2 SLC25A25 SLC25A29 SLC25A30 SLC25A51 SLC29A2 SLC29A4 SLC30A10 SLC30A4 SLC35B4 SLC35C1 SLC35D4 SLC35E1 SLC35E2B SLC35E3 SLC35F1 SLC35F2 SLC35F6 SLC37A1 SLC37A3 SLC38A1 SLC38A7 SLC41A2 SLC43A2 SLC44A5 SLC46A1 SLC4A8 SLC67A2 SLC6A6 SLC7A1 SLC7A5 SLC7A6 SLC8A1 SLC8A3 SLC9A3 SLC9A6 SLC9A7 SLC9B2 SLCO3A1 SLIT1 SLITRK1 SLITRK4 SLITRK5 SLTM SLX4 SMARCA2 SMARCA4 SMARCC2 SMCR8 SMG1 SMG5 SMG6 SMG7 SMPD3 SMPD4 SMURF1 SMYD4 SMYD5 SNAPC4 SNN SNRK SNX19 SNX27 SNX29 SNX30 SOBP SOCS6 SOCS7 SON SORBS2 SORCS1 SORCS3 SOS1 SOX11 SP2 SPECC1L SPEN SPHKAP SPIN1 SPIN3 SPIRE1 SPIRE2 SPPL3 SPRED2 SPRY3 SPSB1 SPTAN1 SPTBN1 SPTBN2 SRC SRCAP SRD5A1 SREBF2 SRF SRGAP1 SRGAP2 SRGAP2B SRGAP3 SRPK2 SRRM1 SRRM2 SRRM4 SS18L1 SSBP2 SSBP3 SSH1 SSH2 ST3GAL1 ST3GAL2 ST6GAL1 ST6GAL2 ST8SIA2 STAG3 STAU1 STEEP1 STIM2 STK35 STK4 STK40 STOX2 STRADA STRIP1 STRN4 STUM STX3 STX6 SUFU SUGP2 SUN1 SUN2 SUPT5H SUPT6H SUPT7L SURF6 SUSD1 SYBU SYMPK SYN3 SYNC SYNGAP1 SYNRG SYT13 SYT16 SYT6 SYVN1 SZT2 TAB1 TAB3 TACC2 TADA2A TADA2B TAF1 TAF1C TAF3 TAF4 TAF5L TANC2 TAOK1 TAOK2 TAOK3 TASOR2 TATDN2 TBC1D10B TBC1D14 TBC1D16 TBC1D24 TBC1D25 TBC1D2B TBC1D30 TBKBP1 TBR1 TCAF1 TCERG1 TCF20 TCOF1 TDRKH TECPR1 TEKTIP1 TENM1 TENM2 TENM3 TENM4 TENT4A TENT4B TEPSIN TERF2 TET2 TET3 TEX2 TEX261 TGFBRAP1 THBS1 THRA THSD7A TIAM2 TIMP2 TLCD3B TLE3 TLE4 TLNRD1 TM9SF4 TMCC1 TMCC2 TMED8 TMEM108 TMEM120B TMEM121B TMEM127 TMEM131 TMEM132A TMEM132B TMEM151B TMEM167B TMEM181 TMEM185A TMEM201 TMEM213 TMEM229B TMEM245 TMEM43 TMEM44 TMEM63B TMEM63C TMEM74 TMEM81 TMEM86A TMEM94 TMOD2 TNFAIP1 TNFRSF21 TNIK TNKS TNPO2 TNR TNRC18 TNRC6A TNRC6C TOP1MT TOP3A TOP3B TOR1B TOX TP53BP1 TP53I11 TP53TG5 TPR TRAF3 TRAF6 TRAK1 TRAPPC10 TRAPPC12 TRAPPC9 TRERF1 TRIB1 TRIM11 TRIM2 TRIM3 TRIM32 TRIM33 TRIM35 TRIM46 TRIM52 TRIM58 TRIM62 TRIM65 TRIM67 TRIM68 TRIM8 TRIO TRIOBP TRMT10B TRMT44 TRMT9B TRO TRPM3 TRPV1 TRRAP TSC1 TSC2 TSC22D1 TSC22D2 TSHZ3 TSNARE1 TSPAN14 TSPYL4 TSPYL5 TSSK2 TTBK1 TTBK2 TTC17 TTC28 TTC3 TTC9 TTL TTLL12 TTLL5 TTYH3 TUB TUBGCP4 TUBGCP6 TUG1 TULP4 TXLNA UBA1 UBAP2 UBAP2L UBE2O UBE2QL1 UBE2Z UBE3B UBE4A UBE4B UBN1 UBOX5 UBP1 UBQLN1 UBQLN2 UBQLN4 UBR1 UBR2 UBR4 UBR5 UBTF UGGT1 ULK1 ULK2 UNC13B UNC5D UNC79 UNK UNKL UPF1 UPF2 URB1 URGCP USB1 USF3 USP11 USP19 USP20 USP21 USP22 USP24 USP30 USP31 USP34 USP35 USP36 USP42 USP48 USP49 USP6NL USP7 USP9X UVRAG VAC14 VARS2 VASH1 VASH2 VAV2 VCAN VCPIP1 VHL VILL VLDLR VPS13B VPS13C VPS13D VPS18 VPS26B VPS37C VPS39 VPS53 VSTM2L VTI1A WAC WASF1 WDFY3 WDR20 WDR37 WDR4 WDR44 WDR55 WDR59 WDR81 WDR82 WDR91 WDTC1 WIPF2 WIPF3 WIZ WNK2 WNK3 WRNIP1 WWC1 WWP2 XIAP XKR4 XKR7 XPO6 XPO7 XYLT1 YEATS2 YLPM1 YPEL1 YTHDC2 YTHDF1 YWHAG YY1AP1 ZACN ZBED3 ZBTB17 ZBTB18 ZBTB24 ZBTB25 ZBTB3 ZBTB34 ZBTB38 ZBTB40 ZBTB43 ZBTB44 ZBTB46 ZBTB49 ZC3H11A ZC3H13 ZC3H18 ZC3H3 ZC3H4 ZC3H6 ZC3H7B ZCCHC14 ZCCHC2 ZDHHC18 ZDHHC5 ZDHHC7 ZEB2 ZFAT ZFC3H1 ZFHX2 ZFHX3 ZFP64 ZFP69B ZFTA ZFX ZFYVE1 ZFYVE26 ZFYVE27 ZFYVE9 ZGPAT ZHX3 ZKSCAN1 ZKSCAN3 ZMIZ1 ZMIZ2 ZMYM3 ZMYND11 ZMYND8 ZNF121 ZNF132 ZNF135 ZNF142 ZNF154 ZNF174 ZNF202 ZNF213 ZNF221 ZNF224 ZNF23 ZNF236 ZNF248 ZNF263 ZNF275 ZNF276 ZNF282 ZNF317 ZNF318 ZNF319 ZNF324 ZNF329 ZNF331 ZNF333 ZNF335 ZNF337 ZNF341 ZNF343 ZNF362 ZNF37A ZNF382 ZNF384 ZNF397 ZNF398 ZNF407 ZNF418 ZNF425 ZNF429 ZNF445 ZNF446 ZNF454 ZNF460 ZNF462 ZNF467 ZNF470 ZNF471 ZNF490 ZNF497 ZNF500 ZNF512B ZNF513 ZNF514 ZNF517 ZNF526 ZNF532 ZNF543 ZNF550 ZNF554 ZNF557 ZNF562 ZNF570 ZNF574 ZNF584 ZNF585B ZNF587 ZNF589 ZNF592 ZNF598 ZNF605 ZNF609 ZNF611 ZNF623 ZNF628 ZNF629 ZNF638 ZNF641 ZNF646 ZNF652 ZNF662 ZNF667 ZNF689 ZNF696 ZNF697 ZNF70 ZNF703 ZNF707 ZNF710 ZNF721 ZNF74 ZNF740 ZNF746 ZNF747 ZNF749 ZNF764 ZNF777 ZNF778 ZNF780B ZNF783 ZNF785 ZNF786 ZNF791 ZNF793 ZNF8 ZNF804A ZNF827 ZNF835 ZNF836 ZNF839 ZNF841 ZNF862 ZNF91 ZNFX1 ZNRF1 ZRANB1 ZSCAN25 ZSCAN29 ZSCAN32 ZSWIM1 ZSWIM4 ZSWIM6 ZSWIM8 ZSWIM9 ZXDB ZXDC ZYG11B ZYX ZZEF1
Column: 12264_2021_770_MOESM4_ESM.xls-TriM-Unnamed_2
Caption: Supplementary file 4 (XLS 4802 KB)

Paper: PMC8783018 (part 2 of 9)
